Source: Rummagene, which extracts columns of genes from supplementary tables. Genes are given as human symbols even where the study used another organism, and not in the table's order.

Genes (10): CPA2, CX3CL1, CXCL8, GZMA, MSR1, NTRK2, NTRK3, PDGFRA, SPOCK1, TNFSF10
Column: 12951_2023_Article_1793.nxml--Brain_region
Caption: EOMCI Aβ( +) patients, whereas EOMCI Aβ(-) patients exhibited no correlation (Fig. 5, Table **1**)  Correlation between brain volumes and biomarkers that overcame FDR-correction from the BIOFACE cohort. p<0.001 (***), p<0.01 (**)WM-hypoPearson rP valueP summaryLeft Lat VentrCPA2PDGF-R-alphaTRAILCX3CL1Right Lat VentrLeft Inf Lat Ventr4th-VentricleMSR1GZMASPOCK1NTRK2NTRK3IL8

Paper: PMC9930227
